Gene lists read by software from the paper's tables and supplementary files (Rummagene). Names were converted to human gene symbols, whatever the organism studied; row order is not kept.

Genes (9): FOXD2 FOXO6 FOXP2 GAPDH GATA3 NFATC2 NR4A1 NR4A2 SOX10
Column: 12020_2022_Article_3180.nxml--genes
Caption: 2000 DEGs were selected for the construction of the TF regulatory network. We found 1**3**  Expression changes of 13 dysregulated TFs in TF network diagramNR4A1SOX10NR4A2FOXO6NFATC2HEY2VDRFOSFOXD2ETV5TFAP2AFOXP2GATA3

Genes (13): ETV5 FOS FOXD2 FOXO6 FOXP2 GATA3 HEY2 NFATC2 NR4A1 NR4A2 SOX10 TFAP2A VDR
Column: 12020_2022_Article_3180.nxml--gene_id; 12020_2022_Article_3180.nxml--gene_name

Paper: PMC9813165
